Paper: PMC11293141
Source: Rummagene, which extracts columns of genes from supplementary tables. Genes are given as human symbols even where the study used another organism, and not in the table's order.

Column: 12958_2024_1263_MOESM1_ESM.xlsx-Sheet1-Abbreviations
Genes (61): ALDOC, APOD, CD3D, CD74, CEBPB, CFAP144, COL1A1, COL1A2, COL4A1, COL4A2, COL6A1, CREB5, CXCR4, DCN, ELANE, EPCAM, ESR1, FGFBP2, FLVCR1, FOS, FOXJ1, FOXO1, FREM2, GNLY, GZMB, GZMK, HAND2, HLA-DRA, HOXA10, HOXA11, HSPA1A, IGFBP2, ITGA6, ITGB1, ITGB8, JUN, JUNB, KLRC1, KRT18, LAMB1, LPP, MET, MKI67, MYC, NFKBIA, PCDH9, PCNA, PECAM1, PGD, PGR, RRAS, S100A3, SFRP4, SNN, SOCS3, SPP1, STMN1, TNF, TNFRSF1A, VWF, WNT5A
